Paper: PMC8960806
Gene lists read by software from the paper's tables and supplementary files (Rummagene). Names were converted to human gene symbols, whatever the organism studied; row order is not kept.

Column: 41467_2022_29183_MOESM5_ESM.xlsx-SNP_Manova_pupation-associatedHumanGenesDioptCompact
Genes (500): AAMP ABCA3 ABCB4 ABCC4 ABCG5 ABCG8 ABLIM1 ACTN2 ADAM11 ADCY2 ADCY5 ADCY8 ADCY9 ADD1 ADIPOR1 ADISSP AGAP1 ALDH18A1 ANAPC5 AP1S2 APC2 ARHGAP20 ARHGEF16 ARSB ARSI ASIC2 ASPH ASPM ATAT1 ATP1B1 AUTS2 B3GLCT B4GAT1 BAG2 BAG3 BAHCC1 BAIAP3 BICDL1 BLOC1S6 BMI1 BMPR1B BMS1 BNC2 BOLL BRSK1 C1GALT1 CA10 CACNA1I CALB2 CALCR CALCRL CALML5 CAMK1D CASK CCNG1 CCNH CCNT1 CD151 CD82 CDC27 CDK14 CDK4 CDK5RAP2 CELF5 CELSR2 CEP135 CFAP161 CFAP58 CHAC1 CHIA CHRD CHRFAM7A CHRNA2 CHST8 CIAO2B CIP2A CLCN7 CLEC3B CNBD2 CNOT7 CNTNAP2 COL15A1 CORIN CPD CPEB1 CPSF6 CPT1A CREB3L2 CROCC CRTC1 CTPS1 CTR9 CTSE CTSV CYRIB DAAM1 DBX1 DCTN1 DDR2 DGKB DGKZ DICER1 DIP2C DLC1 DMD DMRT2 DMRTB1 DNAAF2 DNAH3 DNAJB4 DOCK1 DPEP3 DRC7 DSCAM DST DUOXA1 ECT2 EFL1 EGFL7 EGR2 EIF1AY EIF3D EIF3E EIF4E EIF5 EIF5B ELF2 ELOA ELOF1 ELOVL6 ELOVL7 EMX2 ENAH ENGASE ENPEP EPB41L4A ERGIC3 ERICH2 ERMP1 ESPN ETS1 EVI5 EXD1 EXT1 FAM135A FAM20C FAM91A1 FAP FBXL16 FBXO25 FER FER1L6 FERD3L FGF20 FGGY FH FHL2 FHL5 FKBP14 FLCN FLI1 FLNA FMN2 FOXA2 FRRS1 FRYL FURIN FZD5 GAD1 GALNT1 GALNT10 GALNT7 GALR2 GARNL3 GAS2L1 GFRAL GGA1 GGT1 GPC4 GPC5 GPR158 GPR84 GPT GRHL1 GRID1 GRXCR1 GSC GUCY1B1 HCN2 HECA HEXD HIF1A HLF HNRNPC HNRNPL HOXA1 HOXA2 HOXC12 HPGD HS6ST1 HSPG2 HTR4 HTT IDH1 IGF1R IGFALS IL16 INF2 INPP5F INTS13 IQSEC1 IRX6 ITGA6 ITGA8 KAZN KCNA1 KCNB1 KCNIP1 KCNK18 KCNK9 KCNMA1 KCNN2 KHK KIAA1217 KIF1B KLF15 KLF5 LCORL LCTL LGALSL LHX1 LHX8 LIN9 LIPC LRIG3 LRP2 LRRC1 LRRC10B LRRC58 LSAMP MAP3K4 MCU MDH2 MFSD6 MGAT1 MGAT4B MICU1 MKS1 MOB2 MOGAT2 MORN5 MPP7 MPRIP MRPS9 MRTFA MSH2 MTFMT MYCBP2 MYLIP MYRF NALCN NAPRT NAV2 NBEA NBEAL2 NCOR1 NDRG3 NDST2 NEO1 NETO2 NFE2L1 NFRKB NHS NKD1 NKX1-1 NLK NMNAT1 NOS1AP NOTO NOTUM NOX5 NPAS1 NPEPPS NPY5R NR1D2 NR1H3 NR2E1 NSMCE2 NSRP1 NSUN7 NUAK1 NUDC NUMBL NUP153 OCA2 OGDH OPN4 ORC2 OTOP2 OXA1L OXR1 P4HA1 P4HA2 P4HB PAICS PALS1 PAX3 PCBP3 PCSK2 PDE1A PDE4B PDE9A PDSS1 PHACTR2 PHEX PI4KA PIEZO2 PIK3AP1 PIK3CD PIWIL2 PKMYT1 PLEKHF2 PLEKHG4 PLEKHG5 PLEKHH1 PNP POLDIP3 POLR2I PPM1A PPP1R12B PPP1R13B PPP1R36 PRKAG1 PRKG1 PRKX PROX1 PRPSAP2 PRSS16 PTCHD3 PTPN11 PTPN23 PTPRG PTPRN PUF60 PUM2 PXK R3HCC1L RAB11FIP4 RAB27A RAB43 RALA RAPH1 RASA3 RASD1 RASL11A RAX RBPMS RCAN2 REG1A RERE RET REXO1 RFWD3 RGS12 RGS7BP RGS9 RHBG RIN2 RNF139 RNF144A RNF31 RNF41 RORB RPS4X RPS7 RPUSD2 RREB1 RRN3 RSPH3 RUFY2 RUNX2 SAMD11 SAMD5 SAMSN1 SARM1 SBK1 SBSPON SCD SEL1L SENP7 SEPHS1 SERHL2 SESTD1 SETD2 SF3B3 SFPQ SH3KBP1 SKI SLC12A2 SLC12A3 SLC16A14 SLC18A2 SLC25A11 SLC25A21 SLC25A26 SLC25A29 SLC25A46 SLC26A11 SLC30A2 SLC35F3 SLC36A1 SLC4A2 SLC51A SLC6A4 SLC7A7 SLCO5A1 SLIT2 SLITRK3 SMPDL3B SNTG1 SNX27 SORD SP1 SP6 SPA17 SPATA13 SPON2 SPOP SPSB3 SPTBN5 SRBD1 SRL ST6GAL1 STAC3 STK17B STOM STOML3 STOX2 SUPT16H SVEP1 SVIL SYAP1 TACR3 TAF2 TANC2 TBC1D25 TBX1 TBX2 TBXAS1 TEAD1 TENM3 TES TESC TESK2 TIAM1 TJAP1 TLX3 TMCC2 TMEM33 TMEM41B TMEM47 TMOD1 TNPO1 TP53INP2 TPPP3 TREH TRIM56 TRIO TRIP10 TRPA1 TRPM3 TSC22D1 TSEN34 TTC12 TTC28 TTPAL TWIST1 UBE2J2 UNCX UPF1 UPF2 UROS USP46 UTP14A VAV1 VGLL2 VPS13A VPS18 WDR20 WHRN WNT1 WNT5B WNT6 WSCD2 YWHAE ZC3H18 ZDHHC14 ZDHHC5 ZFYVE28 ZNF704

Column: 41467_2022_29183_MOESM5_ESM.xlsx-SNP_Manova_pupation_HPDsubset-associatedHumanGenesDioptCompact
Genes (410): AAMP ABCC4 ABCG8 ABL2 ACACA ACADS ACHE ACOT9 ACSF3 ACTN2 ADA2 ADAM10 ADAM11 ADCY8 ADCY9 ADK ADRA2A AJM1 AK5 ALAD ANKRD17 ANKRD50 ANP32B APPBP2 ARHGAP20 ARHGAP23 ARHGAP33 ARHGEF16 ASIC2 ASPM ATP6V0A4 ATP6V0C ATRN B4GAT1 BEST4 BICRA BLMH BTBD8 C1GALT1 CACNA1B CACNA2D4 CALB2 CALCR CAPN9 CASK CASKIN1 CAT CCDC186 CCNE1 CCNH CD109 CD82 CDC27 CDC50A CDH23 CDK14 CELF5 CELSR2 CEP135 CFAP298 CFAP299 CHRNA6 CHST6 CLEC3B CLIP2 CLK2 CMTR2 CNDP2 CNTNAP2 COG1 COL15A1 COPS2 CPM CREB1 CSNK2B CYRIB DCLK1 DDAH1 DDR2 DGKB DGKQ DGKZ DLC1 DMD DNAH10 DNAI1 DNAJA4 DNAJC12 DNAJC2 DNAL1 DOCK1 DOT1L DPEP3 DPP4 DPYS DRC4 DRC7 DRGX DSCAM DST DTNB DYNC2H1 EDC4 EEIG1 ELOA ELOVL7 EMSY ENDOG ENGASE ENOX1 ERC2 ERICH2 ERMP1 ETS1 EXT1 EXTL3 FAM20C FAP FAR2 FBXL16 FBXW7 FER1L6 FGFRL1 FKBP6 FLVCR2 FMN2 FNDC3A FOXG1 FPGS FRRS1 FURIN GALNT1 GALNT12 GARNL3 GAS2L1 GATA2 GCH1 GDAP2 GLYCTK GNRHR GPC5 GPCPD1 GPR139 GPR84 GRHL1 GRID2 GSK3A GUCY1B1 HDC HECA HIF1A HNRNPC HNRNPL HOXA1 HOXA2 HOXA5 HPGD HPGDS HS6ST1 HSPA8 HSPG2 HTR1A HTR4 IFT54 IGF1R IGF2R IGFALS IL16 INF2 INPP5E IQSEC1 IRX6 ISOC1 KAZN KCNA1 KCNH5 KCNH8 KCNK18 KCNN2 KCNT1 KIDINS220 LAMA1 LAP3 LCORL LPIN3 LRIG3 LRRC10B LRRC58 LRRN2 LSAMP MBTD1 MCU METTL25B MFSD6 MICU1 MID1IP1 MIDEAS MIGA2 MINPP1 MOSMO MPRIP MRPL43 MRPS9 MSH2 MSI2 MTERF4 MUC17 MYL1 MYL11 MYLIP MYO7A MYRF NADK NBEA NCKAP5 NCKIPSD NCOR1 NCS1 NEO1 NETO2 NHLRC2 NKD1 NKX3-2 NLGN3 NLK NOS1AP NPR1 NR1D2 NR2E1 NR2E3 NSMCE2 NSRP1 NSUN7 NUDT14 NUMBL OCA2 OGA OPN4 ORC2 OST4 OTOP2 OTX1 OVOL1 OXR1 PACRG PALS1 PCBP3 PDE1A PDE4B PDE5A PDE9A PEX19 PGLYRP3 PHACTR2 PHRF1 PIEZO2 PIK3AP1 PKM PKN2 PLEKHG2 PLEKHG5 PLEKHH1 PNLIP POLDIP3 POLR2I POU2F1 PPEF2 PPM1A PPP1R10 PPP1R37 PPP2R5D PREP PRKAG1 PRKCA PRKG1 PRKX PROP1 PROX1 PSMD2 PTCHD3 PTPN1 PTPRG PUM2 PXK RAB11A RALGPS2 RAP1GAP2 RAPGEF1 RASD1 RAX RBM25 RBM28 RBPMS RC3H1 RCC2 RECQL4 RELA RET REXO1 RGN RGS7BP RIMS2 RNF139 RORB RPS27 RRAD RSL1D1 RSPH3 RUFY2 SAMD5 SARM1 SBK1 SBNO1 SBSPON SCARB1 SCRT1 SDC2 SEC24C SEMA4C SERBP1 SERGEF SERHL2 SERPINB4 SFPQ SGPL1 SHF SIX1 SKIC2 SKP1 SLC17A6 SLC25A10 SLC25A26 SLC2A8 SLC39A13 SLC39A3 SLC3A1 SLC4A2 SLC6A5 SLC7A1 SLC7A7 SLITRK3 SMARCAD1 SMYD4 SNAP25 SNTB1 SP1 SPRY2 SRSF3 ST6GAL1 STAC3 STAT5B STOX2 SV2B SVIL SYNE1 TAF2 TAF5L TANC2 TBC1D24 TBCE TBX1 TBX2 TCF20 TDRD6 TEC TEKT4 TENM3 TENT5C TESK2 TFCP2 THEM6 THOC3 THSD4 TKT TLN2 TM9SF4 TMCC2 TMEM167A TMEM33 TMEM68 TMEM8B TMOD1 TOMM40 TOPORS TRIM2 TRIP10 TRPA1 TRPM3 TSC22D1 TSPAN13 TTC12 TTC28 TTPAL TWIST1 UBE2J2 UGT2B10 UGT8 ULK1 UNC79 UPP2 UST VAC14 VLDLR VPS41 WDR59 ZC2HC1A ZDHHC14 ZDHHC5 ZNF704 ZNHIT3

Column: 41467_2022_29183_MOESM5_ESM.xlsx-SNP_Manova_eclosion-associatedHumanGenesDioptCompact
Genes (424): ABCA12 ABCC9 ABCG1 ABCG4 ACHE ACSF2 ACSL5 ACY1 ADCY8 ADCY9 ADK ADRA1A AFDN AFG3L2 AGAP1 AJM1 AKR1B10 ALDOA ANKRD17 ANKRD50 ANO1 ANPEP AP1B1 APC2 API5 APP AREL1 ARHGAP17 ARHGAP20 ARHGAP23 ARHGDIA ARHGEF16 ARIH1 ASIC5 ASPG ATL2 ATP23 ATP2C1 B3GALT1 BCAS3 BCL11B BEST4 BICD2 BICDL1 BMPR1B C1GALT1 CABP5 CALML5 CARHSP1 CCDC102A CCNG1 CCNK CD63 CDH23 CELF5 CELSR2 CERS5 CES1 CFAP161 CHDH CHIA CHIT1 CHN1 CHRFAM7A CHSY1 CIZ1 CLCN2 CLIP2 CLK2 CMTR1 CNGA2 CNTNAP2 CORIN COX6A1 CPB1 CPM CPSF6 CRAT CRHBP CROCC CRTC1 CSNK1D CTDNEP1 CTPS1 CUBN CYP3A5 CYP4V2 CYRIB DBX1 DDR2 DGKQ DHRS13 DIMT1 DLC1 DLG1 DLL1 DMD DMRTB1 DNAH10 DNAI3 DNAJB5 DOCK9 DPEP1 DPEP3 DPF2 DRC9 DRD5 DRG2 DRGX DUOXA1 DYRK4 EFL1 EGR2 EHBP1 EIF3D EIF4E ELF2 ENAH ENDOG ENKUR EP400 ERCC5 ERICH2 ESPN ETS1 FAM135A FAM234B FAM43A FCHSD2 FGF20 FHL2 FKBP1B FLNA FLVCR2 FOXL1 FRYL FTSJ1 FURIN G6PD GALNT10 GALNT14 GARNL3 GEMIN2 GFI1B GGCT GLOD4 GLRA1 GLYCTK GNRHR GPC4 GPC5 GPR155 GPT GRAMD1B GRHL1 GRIA3 GRID1 GRID2 GRK3 GTF3C2 GYG1 HACD3 HCN2 HDC HDDC2 HECA HEXD HHEX HIVEP2 HLF HMGCR HOXA1 HOXA5 HOXC12 HS3ST5 HSPD1 HTR1A HTR4 HTT ID4 IFT52 IFT54 IL16 INF2 INO80 INPP1 INTS3 IRX6 ITGA6 JAG1 KCNA1 KCNB1 KCNH8 KCNJ2 KCNK9 KCNMA1 KCNN2 KCNT1 KHDRBS2 KIAA1143 KIF1B KLHL17 LAMA1 LAMC1 LATS2 LBX1 LCTL LIN28B LMX1A LRP2 LRRC1 LRRN2 LSAMP LZTS2 MAEA MAPKAP1 MBOAT7 MCU MECOM MEPCE MICU1 MOB2 MOXD1 MRTFA MSH2 MYCBP2 MYLIP NAV2 NBEA NBEAL2 NCAM1 NCS1 NDRG3 NFE2L1 NHS NLK NPAS1 NPEPL1 NPHS1 NR1D2 NR1H3 NRG2 NTAQ1 NTN1 NUDT14 NUMBL NUTF2 OCA2 ODC1 OPA3 OSR2 OXR1 P4HA2 PACS2 PAIP1 PAK4 PAQR3 PARD3 PAX4 PDE4B PDE5A PDE9A PHACTR2 PIEZO2 PIK3CD PITX2 PLA2G3 PLCB4 PLEKHG4 PLEKHG5 PLSCR1 PMPCA POU2F3 PPCS PPM1A PPM1H PPP1R13B PPP1R9A PPP2R2D PPP2R3B PPP3CA PRKAG1 PRKCI PRKX PTGS1 PTPN1 PTPN4 PTPRD PTPRG PXDN QKI QSOX2 RAB11FIP4 RABGEF1 RAD51C RALGAPB RAP1GAP2 RASA3 RAX RCCD1 RECK RGL1 RHBDL3 RIMS2 RIN2 RNF139 RORB RPL7 RPS3A RRAD RRP9 RSPH3 SAMD11 SAMD5 SAMSN1 SARM1 SBNO2 SBSPON SCARB1 SDC2 SDK2 SDR16C5 SERPINH1 SESTD1 SF3B3 SFPQ SH3KBP1 SHH SIL1 SKI SLC11A2 SLC16A14 SLC17A6 SLC18A2 SLC25A25 SLC25A30 SLC25A36 SLC28A2 SLC29A4 SLC2A8 SLC30A1 SLC30A2 SLC30A4 SLC32A1 SLC36A1 SLC38A11 SLC41A1 SLC4A1AP SLC4A2 SLC7A14 SLC7A9 SLITRK3 SMAD1 SMC2 SMYD4 SNAP25 SNTB1 SOX5 SOX8 SP9 SPATA13 SPATA17 SPOP SPTAN1 STAT5B SUPT20H SUPT6H SV2A SV2B SVIL SYTL4 TACR3 TBC1D30 TBX2 TBX20 TBXAS1 TCF7L2 TCP11L1 TEKT1 TENM3 TENT5C TESK2 TGFBI TIAM1 TIMELESS TJAP1 TLN2 TLR4 TLX3 TM9SF4 TMCC2 TMEM184C TMEM8B TMTC2 TRAK1 TRIL TRIO TSC22D1 TSPAN13 TTN UBC UBE2QL1 UBE3C UGP2 UGT1A3 UGT2B10 UNC80 UPF2 URB1 USP34 USP46 VEPH1 VLDLR VMA21 VPS41 WFDC5 WNT9B YIPF1 ZC2HC1A ZC3H15 ZDHHC14 ZMYND10 ZNF423 ZNF703

Column: 41467_2022_29183_MOESM5_ESM.xlsx-SNP_Manova_eclosion_HPDsubset-associatedHumanGenesDioptCompact
Genes (895): ABCA12 ABCB11 ABCC3 ABCC4 ABCC9 ABCG1 ABCG4 ABCG8 ABHD12 ABTB2 ACADSB ACE ACHE ACOX3 ACSL5 ACSS3 ACTR1A ACTR5 ADA2 ADAM10 ADCY5 ADCY8 ADCY9 ADD1 ADGRG7 ADRA1A ADRA2A AEBP2 AFDN AFG3L2 AGA AGAP1 AGFG1 AHR AKR1B10 ALDH4A1 ALDOA ALK ALPI ALYREF ANKRD29 ANKRD50 ANO1 ANPEP AP1B1 AP3B1 APBA1 APOB APOD APPBP2 AREL1 ARGLU1 ARHGAP17 ARHGAP20 ARHGAP23 ARHGAP39 ARHGDIA ARHGEF16 ARID3A ARIH1 ARSI ASAH2 ASCC3 ASCL1 ASF1A ASIC4 ASIC5 ASPH ASS1 ASTL ATCAY ATF3 ATOH8 ATOSA ATP11C ATP1B1 ATP2C1 ATP6V0A4 ATP6V1F ATP8A1 AXIN1 B3GALT1 B3GLCT B4GAT1 BAG6 BAHD1 BAIAP2 BAIAP3 BBS1 BCAT1 BCL11B BEST4 BICC1 BICD2 BICDL1 BICRA BIRC6 BMPER BNC2 BOLL BRS3 BRSK1 BTBD19 BTBD8 BTF3 C1GALT1 C2CD2 C2CD3 C7orf25 CA10 CACNA1I CAD CALCR CALML5 CANX CCDC124 CCDC82 CCDC85C CCKAR CCN2 CCNH CDC14B CDH23 CDHR1 CDK14 CDK5RAP1 CDX2 CECR2 CELF5 CELSR2 CEP135 CERS5 CFAP410 CFAP70 CHD1 CHD3 CHDH CHIT1 CHPF CHRFAM7A CHRNA2 CHRNA6 CHST6 CHSY1 CIAO2A CILK1 CIZ1 CKM CKS1B CLASP1 CLCN2 CLCN3 CLN3 CLOCK CLSPN CMTR1 CNBD2 CNGA2 CNOT6L CNTNAP2 COG3 COL15A1 COL4A6 CORIN COX6A1 CPB1 CPD CPEB1 CPM CPSF6 CPT2 CRAT CREB3L2 CRHR2 CRIM1 CROCC CRTC1 CSDE1 CTPS1 CTRB1 CXXC1 CYLD CYP27A1 CYP4V2 DAAM1 DAGLA DBF4B DBH DBX1 DCAF10 DCAF15 DCAF5 DCTD DDR2 DDX17 DDX24 DERL1 DGKQ DGKZ DHDH DHRS13 DHTKD1 DICER1 DLC1 DLL1 DMD DNAH10 DNAH3 DNAI4 DNAJB5 DNAJC4 DNER DOCK3 DOCK9 DPEP2 DPEP3 DPF2 DPH5 DPP10 DPP4 DRC10 DRC9 DRD5 DSCAM DST DTNB DTX1 DUOX1 DUOXA1 DUSP14 DYNLL2 DYRK4 EBF3 ECI2 EDC3 EFHB EFHD2 EFL1 EFNB2 EGR2 EIF1AY EIF3D EIF4E2 EIF4ENIF1 ELF2 ELOVL6 ELP6 ENDOG ENGASE ENTPD5 EP400 EPB41L4A EPN1 ERC2 ERGIC3 ERICH2 ERMP1 ETS1 ETV6 EVI5 EXD1 EXOC4 EXOSC6 EXT1 FAAH2 FAM135A FAM20C FAM234B FAM43A FANCI FAP FARP2 FASTKD1 FAT4 FAU FCHSD2 FEM1C FEZ2 FGFR3 FHL2 FHL5 FKBP14 FKBP1B FLI1 FLNA FMN2 FMNL1 FNDC3A FNIP2 FOCAD FOXL1 FOXN4 FRMD1 FRMPD4 FRYL FSCN1 FST FTMT FURIN FZD5 FZR1 G6PD GALM GALNT10 GALNT7 GAPVD1 GARNL3 GATA2 GBA1 GCH1 GCK GCM1 GDE1 GDI1 GFI1B GFM2 GFOD1 GFRAL GGCT GGT1 GK GLRA1 GLRB GLUD1 GLYATL3 GMNN GNAI1 GNAO1 GNB1L GNG13 GNPDA2 GOLGA2 GPC4 GPD1 GPR139 GPR158 GPR180 GPRC5B GRAMD1B GRHL1 GRIA3 GRID1 GRID2 GRIP1 GRK3 GRXCR1 GSC GSTO1 GSTT2 GTF2A1 GUCY1A2 GUCY1B1 GYG1 HADHA HAND2 HDC HDDC2 HDHD3 HECA HELQ HELZ HEXD HIF1A HIVEP2 HLF HMGCR HNF4G HNRNPH1 HNRNPL HOXA1 HOXC12 HPSE2 HS3ST5 HS6ST1 HSD17B14 HSDL1 HSP90B1 HSPE1 HSPG2 HTR1A HTR4 HTT HUWE1 ID4 IDH3G IFT52 IFT57 IGF1R IGF2R IL16 INF2 INO80 INPP1 INSC INTS14 INTS2 INTS3 INTS7 IPPK IRX6 ITGA4 ITGA6 ITGA8 ITPKA ITPR1 JAG1 KAZN KCMF1 KCNA1 KCNB1 KCND2 KCNH5 KCNH8 KCNJ2 KCNK18 KCNK9 KCNN2 KCNT1 KHDRBS2 KIAA0513 KIAA1143 KIAA1217 KIF16B KLF15 KLF5 KMT2E L2HGDH LAMA1 LAMB2 LAP3 LASP1 LBX1 LCORL LCTL LENG1 LETM1 LHX1 LHX2 LHX8 LIMS1 LIN28B LIN9 LIPM LPCAT3 LRP1 LRP2 LRP6 LRRC1 LRRC56 LRRN2 LSAMP LYST MADD MAEA MAPK15 MAT2A MBD5 MCM7 MCPH1 MCTP1 MCU ME3 MECOM MED12L MED26 METTL23 MFSD6 MICU1 MITD1 MLX MNT MNX1 MOB2 MOSMO MPV17L MRPL14 MRPL21 MRPS9 MRTFA MSANTD1 MSH2 MSI2 MSN MSS51 MTCH2 MTCL3 MTHFD2 MTHFSD MYCBP2 MYD88 MYH7 MYLIP MYLK MYLK3 MYO3A NAA30 NAV2 NBEA NBN NCKAP5 NCOR1 NCS1 NDRG3 NDST2 NEDD4L NETO2 NEURL4 NF1 NFRKB NHS NIM1K NKD1 NKX1-1 NLGN3 NLK NOCT NOTCH1 NPAS1 NPEPPS NPHS1 NPLOC4 NPR1 NR1D2 NR4A2 NRDE2 NRG2 NSMCE2 NTAQ1 NTN1 NUAK1 NUMBL NXF1 ODC1 ONECUT1 OPN4 OSBPL8 OSR2 OVOL1 P4HA1 P4HA3 PACS2 PALS1 PAPLN PASK PATJ PAX2 PAX4 PAX6 PAX9 PCBP3 PDE1A PDE4B PDE8B PDE9A PDK3 PDSS1 PEBP1 PEX19 PEX2 PEX7 PFN4 PHACTR2 PHKA2 PHLDB1 PHPT1 PI4K2A PIGN PIH1D2 PIK3AP1 PIP5K1A PITX2 PIWIL2 PKMYT1 PLA2G3 PLCB1 PLCB4 PLCG1 PLEKHG2 PLEKHG4 PLEKHG5 PLOD3 PLPP1 PNLIP PNPLA2 POFUT3 POLR2I POR POU2F1 PPEF2 PPM1A PPP1CB PPP1R12B PPP1R13B PPP1R14B PPP1R37 PPP1R3D PPP1R9A PPP2R2D PRDM1 PRDX4 PREB PRKAG1 PRKAR2A PRKCA PRKCE PRKG1 PRKX PRLHR PRMT8 PROM1 PROP1 PROX1 PRRX1 PRSS16 PRSS57 PSMA1 PSMA4 PSMA5 PSMC6 PSMD2 PSMD8 PTBP1 PTPN1 PTPN4 PTPRB PTPRD PTPRG PUDP PUM2 PUS7 PXDN PXK QKI QSOX2 R3HCC1L RAB11FIP4 RAB14 RAB8A RABGEF1 RAD51C RALGAPA1 RANBP9 RAP1GAP2 RAPH1 RASA1 RASD1 RASGEF1B RASL11A RASL11B RASSF9 RAX RBBP6 RBM10 RBPMS RBSN RCC1 RCC2 RCCD1 RECQL5 REG1A REM1 RERE RFNG RFX3 RGL1 RGS12 RGS7BP RGS9 RIMS2 RIN2 RMND5A RNF144A RNF31 RNF4 RNF5 RORB RPL7 RPS3A RRAD RTN4IP1 RUFY2 RUNX2 RYK RYR2 SALL1 SAMD11 SAMD15 SAMD5 SAMSN1 SARM1 SATB1 SBK1 SBNO2 SCARB1 SCCPDH SCNN1B SCRT1 SCYL2 SDC2 SDF4 SDK2 SDR16C5 SEC14L3 SEC14L5 SEC16A SEC61G SEC62 SEMA3A SEMA4C SEMA5A SERHL2 SERPINH1 SF3B1 SF3B3 SGSM1 SH3BP5 SH3KBP1 SHH SHPRH SKI SKP1 SLC11A2 SLC12A2 SLC12A3 SLC16A14 SLC17A5 SLC17A6 SLC18A2 SLC18A3 SLC1A2 SLC25A10 SLC25A11 SLC26A11 SLC2A8 SLC30A1 SLC31A1 SLC32A1 SLC35B1 SLC39A9 SLC45A2 SLC46A3 SLC4A1AP SLC4A2 SLC4A7 SLC5A6 SLC5A7 SLC6A13 SLC6A2 SLC6A7 SLC7A14 SLC7A5 SLC7A7 SLC7A9 SLC9B2 SLCO1A2 SLCO5A1 SLIT2 SLITRK3 SMPD1 SMYD4 SNAP25 SOX5 SP1 SPATA13 SPATA17 SPECC1L SPEN SPG11 SPON2 SPOP SPRY2 SPTBN5 SPTY2D1 SREK1IP1 SRP68 SSR2 STAC3 STAT5B STK17B STOX2 STUB1 SUPT16H SUPT20H SUSD2 SV2A SVIL SYDE1 SYN3 SYT1 SYT7 TACR3 TAF2 TAF5L TANC2 TARS1 TBC1D30 TBCE TBX2 TBX20 TBX6 TBXAS1 TCF7L2 TEAD1 TEC TENM3 TESC TESK2 TFAP2A TGFB1 TGFBI TGFBR1 TH THSD4 TIAM1 TIMELESS TIMM17B TIMM22 TIMM44 TIMM50 TJAP1 TLN2 TLR3 TLR4 TLR7 TM9SF4 TMEM131 TMEM138 TMEM164 TMEM184B TMEM184C TMEM268 TMEM38A TMOD1 TMPRSS3 TMTC2 TNKS TOB1 TOPORS TPBG TPH1 TRAF4 TRAPPC11 TRIL TRIM2 TRIM56 TRIO TRIP10 TRIP11 TRIP12 TRMT9B TRPM3 TSC22D1 TSG101 TTC28 TTF2 TTLL4 TTN TTR TULP4 TWIST1 TXNDC15 UBE2E3 UBE3B UFC1 UGT2B10 UGT8 UNC80 UNC93A UNCX URB1 USH1C USP34 USP46 USP6NL UST VCP VEPH1 VGLL2 VIPAS39 VLDLR VMA21 VSX2 WDR20 WDR81 WNT9B WSCD2 YIPF5 ZC2HC1A ZC3H3 ZDHHC14 ZDHHC15 ZFYVE26 ZNF423 ZNF703 ZNF704
